Paper: PMC8949042
Gene lists read by software from the paper's tables and supplementary files (Rummagene). Names were converted to human gene symbols, whatever the organism studied; row order is not kept.

Column: life-12-00359.nxml--Marker
Caption: 39 CRC cases to 102 controls from the measurements in 2018 are reported in **Table 3**  Diagnostic performance of individual markers for detecting CRC at two different time points with an average of three freeze–thaw cyclesMean CqCRCAREGCAIXCEAERBB2ERBB3ERBB4FADDFASLGFRalphaFURINHGFhK11ICOSLGIL6LYNMIAMKMUC16SCFTGFalphaTNFRSF4TNFSF13BTRAILVEGFAVEGFR2VIMWFDC2
Genes (24): WFDC2 MUC16 MIA ERBB3 ERBB2 KDR ICOSLG AREG TNFSF13B FADD FASLG KITLG TNFSF10 CA9 TNFRSF4 FURIN VIM ERBB4 FOLR1 KLK11 VEGFA IL6 HGF LYN
